Paper: PMC5931394
Source: Rummagene, which extracts columns of genes from supplementary tables. Genes are given as human symbols even where the study used another organism, and not in the table's order.

Column: v1.xml-Table_1-Unnamed_5
Genes (20): AKT3, PHLDB1, STN1, LMF1, ETFA, AKAP6, ZBTB16, VTI1A, POLR3B, EGFR, MDM4, LRIG1, MAML2, RTEL1, SLC16A8, JAK1, HEATR3, RFX4, TERT, TP53
